Source: Rummagene, which extracts columns of genes from supplementary tables. Genes are given as human symbols even where the study used another organism, and not in the table's order.

Genes (19): ARF4, ATP1A1, ATP2A2, CALU, CDS2, DBH, PHGDH, RCN2, RPN1, SEC61A1, SFXN3, SLC25A1, SLC25A11, SLC25A13, SLC25A22, SLC25A4, SLC25A5, SLC25A6, XPO1
Column: 12929_2020_Article_653.nxml--Protein
Caption: the NCLs [57]. For example, proteomics-based analyses in SH-SY5Y human neuroblastoma cells revealed that PPT**1**  List of PPT1/CLN1, CLN3, and CLN5 common interactors in human cellsARF4ATP1A1ATP2A2CALUCDS2DBHPHGDHRCN2RPN1SEC61A1SFXN3SLC25A1SLC25A11SLC25A13SLC25A22SLC25A4SLC25A5SLC25A6XPO1

Paper: PMC7238602
